Paper: PMC10132805
Source: Rummagene, which extracts columns of genes from supplementary tables. Genes are given as human symbols even where the study used another organism, and not in the table's order.

Column: 41467_2023_38015_MOESM5_ESM.xlsx-Supplementary_data_2-Unnamed_1
Caption: of baits used with previously known viral interactors (130 out of 139, Supplementary data **2**)  Supplementary Data 2
Genes (123): ARHGAP23 MAGI1 CRK LARP7 PFN1 USP7 CEP55 PRKAR2A YWHAG ALYREF AHNAK2 YWHAZ IRF3 FKBP3 RDX MAP1LC3A GABARAP APBB1 PTK2 PEX14 NCK1 NF2 CBX5 SIN3A EZR CD2BP2 GIGYF1 AP2M1 VCP WDR5 NUP98 GABARAPL2 PPIE EVL BRD4 RIPK3 SRC TOM1L2 RPA2 PABPC1 PPP1R12A WWOX TSG101 CASK PUF60 PTPN1 RBM17 GRB2 AP2B1 KPNB1 YWHAB CREBBP CBX3 WAC G3BP1 EPS15 NHERF1 PPWD1 U2AF2 CBX1 YWHAE ARHGAP27 ELOB WWTR1 GGA2 EIF4A1 PPP1CA CALM1 BAIAP2 PRPF40A SORBS2 NEDD8 SYNJ2BP VAMP7 DYNLL1 CLTC PALS1 ABL1 ANKRA2 SAV1 NEDD9 DLG3 GABARAPL1 EIF4E MAD2L1 FNBP1L SNX9 MPP7 MAP1LC3B SNX33 HCFC1 CD2AP RANBP2 HSP90AA1 SDCBP ITSN1 YAP1 DNMBP NEDD4 PIK3R1 RANBP1 ACTB FNBP1 IPO4 BIN1 G3BP2 MSN ZMYND11 KPNA4 GGA1 SRSF1 WWC1 ITCH ACTN1 TLN1 SETD2 SPTA1 PDCD6IP GRAP2 GGA3 SHANK1 OXSR1 MAP1LC3C

Column: 41467_2023_38015_MOESM11_ESM.xlsx-Table_S8_Peptide_masterfile-Unnamed_5
Caption: experiments. For detailed information on the peptides used in this study see Supplementary data **8**  Supplementary Data 8
Genes (19): ACP2 MDC1 PAIP2 OCA2 SDCBP2 IGF2R ARRB2 PAIP1 SYNRG AP1B1 ATG9A VPS37B EGFR M6PR TEX14 RNF11 RABEP1 PDCD6IP CLINT1

Column: 41467_2023_38015_MOESM13_ESM.xlsx-1a-Gene_names
Caption: HEK293 and virus-infected VeroB4 or VeroE6 cells (Fig. 6K, L; Figure S15; Supplementary data **10**)  Supplementary Data 10
Genes (143): CHTOP IGF2BP2 RPS19 SRRM2 KRT10 RPLP2 C11orf98 STAU2 HNRNPC RPL32 RPS7 RPL7A VIM RPL31 RPL26 RPL27 EIF4A3 NUCLEOLIN NOP10 HNRNPK RPS8 HNRNPA3 LARP1 RPL35 RPL38 SNRPD2 YTHDF2 RPS28 RBM8A RPL34 HNRNPUL1 PRRC2A SRP14 KRT1 HNRNPA0 FUBP3 NOLC1 NCBP3 DDX17 FLG2 RPL23A PTBP1 RPS10 CASP14 HNRNPU PABPC4 KRT2 KRT6A RPL28 RPS13 SNRPA H1-10 HNRNPDL KRT17 RPS3 DSP SRRM1 RPS18 RPL11 SRSF3 KRT5 KHSRP RPL19 NEFL RPL26L1 RPS24 RPS5 KRT14 RPL12 HNRNPAB IGF2BP1 RPS6 HRNR RPS25 CASC3 RPS2 FAU NCBP2 PABPC1 RPS16 RPL10A NEFM HNRNPL PNN SAP18 ALB RPL6 RPL27A LARP4 RPS11 EIF4E RPL3 HNRNPA1 RCN2 YBX1 RPL18A PRRC2C KHDRBS1 KRT16 KRT32 RPL17 RPS17 C1orf35 SRSF7 RPS20 RPL14 SFPQ BCLAF1 JUP HNRNPR HNRNPD RPS23 STAU1 RALY ILF3 RPS3A RPL8 SYNCRIP RPS29 LARP4B PABPN1 RNPS1 IGF2BP3 YBX3 KRT9 SERBP1 RPS14 ACIN1 RPS12 THRAP3 ERH ILF2 RPL13 LIN28B SRSF1 ALYREF ELAVL1 HNRNPH1 ZCCHC3 RPL29 KRT78 HNRNPF HNRNPA2B1

Column: 41467_2023_38015_MOESM13_ESM.xlsx-1b-Gene_names
Caption: HEK293 and virus-infected VeroB4 or VeroE6 cells (Fig. 6K, L; Figure S15; Supplementary data **10**)  Supplementary Data 10
Genes (77): LARP4 RALY RPL18A HNRNPK HNRNPD RPL13 RPL27A ZCCHC3 HNRNPA0 RPL14 RPS19 SRRM2 RPL28 RPS8 HNRNPL EIF4E SRSF3 ALYREF PABPC4 RPS25 SRRM1 RPL35 NEFL RPS3 KRT1 CHTOP RPS3A RPL27 RPS18 IGF2BP2 IGF2BP1 ELAVL1 NUCLEOLIN RPS14 RPS28 RPS6 KHSRP RPS13 YBX3 RPL26 ERH BCLAF1 ILF3 SRSF1 PABPC1 HNRNPAB RPS11 RPL19 THRAP3 IGF2BP3 SYNCRIP RPS2 LARP1 PABPN1 RPL23A RPL7A NEFM ILF2 RPS10 TBXT CASC3 RPS24 PTBP1 RPL8 VIM YBX1 HNRNPU HNRNPA1 SERBP1 H1-10 HNRNPC PNN HNRNPA3 RPL31 FUBP3 RPS17 HNRNPA2B1

Column: 41467_2023_38015_MOESM13_ESM.xlsx-2b-Gene_name_used_for_visualization
Caption: HEK293 and virus-infected VeroB4 or VeroE6 cells (Fig. 6K, L; Figure S15; Supplementary data **10**)  Supplementary Data 10
Genes (60): YBX1 ERH RPS15 FAU RPL27 HNRNPC H2BC4 RPL30 RPL23A RPL28 RPS2 ACTB RPL12 RPS25 PABPC4 RPL17 RPL32 RPS4X RPS13 RPL8 YBX3 ELAVL1 H1-2 RPL13 RPL27A EIF4E HNRNPA2B1 RPL35 RPL22 RPL6 RPL14 RPS11 HNRNPU RPL18A RPL26 RPL36 HNRNPD RBMXL1 RPS16 RPS14 RPS20 RPL29 PABPC1 RPS6 RPS19 H2AC14 IGF2BP3 RPS3A RPL31 RPL10A RPS29 RPS3 RPL7A HNRNPA3 RPLP2 DECR1 RPL21 RPL36A HNRNPA1 HNRNPAB

Column: 41467_2023_38015_MOESM13_ESM.xlsx-3b-Gene_name_used_for_visualization
Caption: HEK293 and virus-infected VeroB4 or VeroE6 cells (Fig. 6K, L; Figure S15; Supplementary data **10**)  Supplementary Data 10
Genes (16): MYH9 HNRNPC RPL26 RPL13 YBX1 HNRNPA1 RPS13 RPL14 RPS19 ACTB PABPC1 RPL23A PABPC4 HNRNPA3 SRSF7 LARP1
